Gene lists read by software from the paper's tables and supplementary files (Rummagene). Names were converted to human gene symbols, whatever the organism studied; row order is not kept.

Genes (216): ACACB, ACLY, ACTN1, ACTN2, ACTN4, ACTR2, API5, ARCN1, ARGLU1, ATP5F1A, ATP5F1B, BLNK, BUB3, BZW1, CAP1, CAPRIN1, CAPZA1, CAPZB, CASP14, CCAR1, CCT2, CCT3, CCT4, CCT5, CCT6A, CCT7, CCT8, CD2AP, CDC42, CDK1, CHD7, CHD8, CIRBP, CLTC, CPS1, CSE1L, CSNK2A1, DAZAP1, DDB1, DDX1, DDX46, DDX6, DRG1, DYNC1H1, ECT2L, EDF1, EEF1A1, EEF1B2, EEF2, EFTUD2, EIF2S1, EIF2S3, EIF3A, EIF3B, EIF3C, EIF3E, EIF3F, EIF3G, EIF3H, EIF3I, EIF3K, EIF3L, EIF3M, EIF4A1, EIF4A3, EIF5B, ELAVL1, EPRS1, ERH, FAM124B, FEN1, FLNA, FLNB, FSCN1, FUS, G3BP1, G3BP2, GPI, GRB2, GRN, GRPEL1, HAGH, HMGB2, HNRNPH3, HNRNPK, HNRNPU, HSP90AB1, HSP90B1, HSPA4L, HSPA5, HSPA8, HSPA9, HSPD1, IPO5, KHSRP, KPNB1, LMNA, LUC7L3, MAT2A, MCM4, NACA, NONO, NSUN2, PALLD, PC, PCBP2, PCCA, PCMT1, PCNA, PDIA6, PHB1, PHB2, PHGDH, PICALM, PKLR, PKM, PLEC, POLR2E, PPIB, PPIC, PPP1CB, PPP2R1A, PRADC1, PRDX1, PRDX4, PRMT1, PRPF40A, PRPF8, PSMA2, PSMA4, PSMA5, PSMA6, PSMC1, PSMC2, PSMC3, PSMC5, PSMC6, PSMD11, PSMD13, PSMD2, PSMD6, PSMD7, PSPC1, PUF60, PURB, QARS1, RAB1A, RACK1, RAE1, RARS1, RBM25, RBM39, RCC2, RPL11, RPL19, RPL22, RPL23, RPL23A, RPL30, RPL31, RPL34, RPL35, RPL38, RPL5, RPLP0, RPS12, RPS13, RPS14, RPS15A, RPS16, RPS19, RPS20, RPS25, RPS3, RPS5, RPS8, RPS9, RTCB, RTN3, RTRAF, RUVBL1, RUVBL2, S100A8, S100A9, SEPTIN2, SEPTIN9, SERBP1, SF3B3, SFPQ, SH3KBP1, SKP1, SLC25A3, SND1, SNRNP200, SNRPA1, SNRPD2, SNRPD3, SNRPF, SRSF3, SSR1, STOML2, SYNCRIP, TCP1, TKT, TPR, TUBA4A, U2AF1, U2AF2, UBAP2L, UPF1, VCP, VIM, VPS29, XRCC5, YBX3, ZFYVE27
Column: pone.0052640.s002.xls-proteinGroups-ENSEMBL
Caption: identifying this so far uncharacterized protein as a novel effector of the CHD7/8 interactome (**Table S1**)  Proteins found by SILAC in combination with mass spectrometry 1st experiment (XLS). (XLS)  Click here for additional data file

Genes (170): ACLY, ACTN2, ADRM1, AHCY, AHNAK, ALB, ALDOA, ARCN1, ARGLU1, ATP5F1A, ATP5F1B, CAP1, CAPRIN1, CCT3, CCT4, CCT5, CCT6A, CCT7, CCT8, CHD7, CHD8, CLTC, COPA, CPS1, CRYBG1, CSE1L, DARS2, DHX15, DHX9, DYNC1H1, EEF1D, EEF2, EIF2S1, EIF5B, ENO1, ENO3, EPRS1, ERP44, EWSR1, FAM124B, FARSA, FKBP4, FLG2, FLNA, FLNB, FSCN1, GAPDH, GPI, GRN, HNRNPA2B1, HNRNPF, HNRNPH3, HNRNPK, HNRNPU, HSP90AA1, HSP90AB1, HSP90B1, HSPA5, HSPA8, HSPA9, HSPD1, HSPE1, ISG15, KPNB1, KRIT1, KRT18, KRT8, LDHA, LDHB, LMNA, LRPPRC, LRRK1, LYZ, MANSC1, MCM3, MCM4, MCM7, MDH1, MGST1, MTHFD1, MYH9, NIBAN2, NONO, NRAP, NSUN2, NTSR2, OXCT1, PA2G4, PAICS, PALLD, PARP1, PC, PCBP1, PCMT1, PDIA3, PDIA6, PFN1, PFN2, PGK1, PHB1, PHB2, PHGDH, PIGR, PKM, PLEC, PLP2, PPIB, PRDX6, PRPF40A, PRSS1, PSMA3, PSMB6, PSMC5, PSMD14, PSMD2, PUF60, QARS1, RACK1, RAN, RBM25, RBM39, RPL11, RPL19, RPL22, RPL23A, RPL24, RPL27, RPL27A, RPL29, RPL3, RPL30, RPL31, RPL35, RPL37A, RPLP0, RPS14, RPS15A, RPS16, RPS20, RPS23, RPS3, RPS5, S100A8, SEC23A, SERPINH1, SFPQ, SLC25A1, SLC25A3, SLC7A5, SNRPD2, SNRPD3, SSBP1, TAGLN2, TCP1, TKT, TMEM169, TOMM22, TPI1, TUBA4A, TUFM, U2AF2, UBA1, UGP2, UQCRC2, VCL, VDAC1, VPS35, WDR1, XRCC5, XRCC6
Column: pone.0052640.s004.xls-proteinGroups-ENSEMBL
Caption: this so far uncharacterized protein as a novel effector of the CHD7/8 interactome (Table S1–**S3**)  Proteins found by SILAC in combination with mass spectrometry 3rd experiment (XLS). (XLS)  Click here for additional data file

Genes (1044): AARS1, AASDHPPT, ABCC1, ABCE1, ACAA2, ACAD9, ACADM, ACADVL, ACAT1, ACAT2, ACLY, ACO1, ACOT13, ACOT7, ACOT9, ACP1, ACSL3, ACSL4, ACTN1, ACTN2, ACTN4, ACTR1A, ACTR3, ADK, ADRM1, AFG3L2, AGPS, AHCY, AHNAK, AHRR, AHSA1, AIMP1, AIP, AK1, AK2, AKAP12, AKR1B1, AKR1C3, AKR1E2, ALDH18A1, ALDH1B1, ALDOA, ALDOC, ALG1, ANP32A, ANP32B, ANXA1, ANXA11, ANXA3, ANXA4, ANXA5, ANXA6, AP1G1, AP2B1, AP2M1, AP2S1, AP3B1, AP3D1, APEH, APEX1, API5, APMAP, APOL2, APRT, ARCN1, ARF4, ARF5, ARF6, ARGLU1, ARHGEF7, ARPC1B, ARPC2, ARPC3, ARPC5L, ASB6, ASCC2, ASNS, ASPH, ASPM, ATIC, ATP1B3, ATP2A2, ATP5F1A, ATP5F1B, ATP5F1C, ATP5F1D, ATP5MG, ATP5PB, ATP5PD, ATP6V1A, ATP6V1E1, B2M, BANF1, BASP1, BCAS2, BLOC1S5, BPNT1, BRIX1, BSG, BTF3, BUB3, BYSL, BZW1, BZW2, C1QBP, CA2, CAD, CALD1, CALR, CAND1, CANX, CAP1, CAPG, CAPN1, CAPN2, CAPRIN1, CAPZA1, CAPZA2, CAPZB, CARS1, CAST, CAVIN1, CBR1, CBX3, CCAR2, CCDC102A, CCDC18, CCT2, CCT3, CCT4, CCT5, CCT6A, CCT7, CCT8, CD44, CDC37, CDC42, CDC73, CDKN2A, CFL1, CHCHD3, CHD4, CHD7, CHD8, CKAP4, CKAP5, CKB, CLINT1, CLPTM1L, CLTA, CLTC, CMBL, CMPK1, CMTR1, CNBP, CNN2, CNOT1, CNOT12, CNOT9, CNTRL, COASY, COL7A1, COLGALT1, COMMD4, COPA, COPB1, COPB2, COPG1, COPS5, COPZ1, COTL1, COX20, COX4I1, COXFA4, CPNE1, CPS1, CPT1A, CS, CSDE1, CSE1L, CSNK2A1, CSNK2A2, CSRP1, CSRP2, CSTB, CTNNA1, CTNNA2, CTNNB1, CTNND1, CTPS1, CTSD, CTSZ, CTTN, CUTA, CYB5R3, CYP51A1, CYRIB, DAB2, DAP3, DARS1, DAZAP1, DCD, DCTN1, DDB1, DDX1, DDX17, DDX21, DDX23, DDX39A, DDX46, DDX47, DDX5, DDX60, DECR1, DERL1, DHCR24, DHCR7, DHX15, DHX30, DHX36, DHX38, DHX9, DIAPH1, DIS3, DLD, DLST, DMRT3, DNAAF5, DNAJA1, DNAJB1, DNAJB11, DNAJC10, DNAJC13, DNAJC7, DNM1L, DNMT1, DOLK, DPM1, DRG1, DRG2, DSP, DSTN, DUT, DYNC1H1, DYNC1I2, DYNC2I1, DYNLT3, ECH1, ECHS1, ECPAS, EDF1, EEF1A2, EEF1B2, EEF1D, EEF1E1, EEF2, EFTUD2, EGFR, EIF2AK2, EIF2B1, EIF2S1, EIF2S3, EIF3A, EIF3B, EIF3C, EIF3D, EIF3E, EIF3F, EIF3G, EIF3H, EIF3I, EIF3J, EIF3K, EIF3L, EIF3M, EIF4A1, EIF4A3, EIF4B, EIF4G2, EIF4G3, EIF4H, EIF5, EIF5A, EIF5B, ELAVL1, ELOVL1, ELP1, EMC1, EMD, ENO1, ENO3, EPHX1, EPRS1, ERGIC1, ERP29, ERP44, ESYT1, ESYT2, ETF1, ETFA, EWSR1, EXOSC4, EXOSC9, EZR, FAF1, FAF2, FAM124B, FARSA, FARSB, FASN, FASTKD4, FDFT1, FDPS, FEN1, FERMT2, FGF20, FHL1, FHL2, FKBP4, FLII, FLNA, FLNB, FLNC, FMNL1, FNDC3A, FRYL, FSCN1, FUBP1, FUBP3, FUS, G3BP1, G3BP2, G6PD, GAB2, GALNT2, GANAB, GAPDH, GAPVD1, GARS1, GART, GBE1, GCN1, GEMIN4, GEMIN5, GFM1, GFPT1, GFUS, GGH, GLG1, GLIPR1L2, GLO1, GLRX3, GMPS, GNAI1, GNPDA1, GNPNAT1, GOT2, GPI, GRHPR, GRPEL1, GRWD1, GSTM3, GSTP1, H1-5, HADH, HADHA, HADHB, HAS1, HAT1, HBS1L, HEATR1, HERC5, HIBCH, HID1, HINT1, HK1, HMGCS1, HMOX1, HNRNPA0, HNRNPA2B1, HNRNPA3, HNRNPAB, HNRNPC, HNRNPD, HNRNPDL, HNRNPF, HNRNPH3, HNRNPK, HNRNPL, HNRNPM, HNRNPR, HNRNPU, HPRT1, HRNR, HSD17B10, HSD17B12, HSD17B4, HSDL2, HSP90AA1, HSP90AB1, HSP90B1, HSPA4, HSPA5, HSPA8, HSPA9, HSPB1, HSPBP1, HSPD1, HSPE1, HSPH1, HUWE1, HYOU1, IARS1, IARS2, IDH1, IDH3A, IDH3B, IFI44, IFT20, IFT22, IFT25, IGF2R, ILF2, ILF3, IMMT, INF2, INPP1, INPPL1, IPO4, IPO5, IPO7, IPO8, IPO9, IQGAP1, ITGA2, ITGA3, ITGA5, ITGAV, ITGB1, ITSN2, KARS1, KCTD12, KDELR1, KDELR3, KHSRP, KIF11, KIF14, KIF5B, KLF10, KPNA3, KPNA7, KPNB1, KRIT1, KRT18, KRT7, KRT8, KRT9, KTN1, KYNU, LAMA5, LAMP1, LAMP2, LANCL1, LARP1, LARP4, LARS1, LASP1, LBR, LDHA, LDHB, LETM1, LGALS1, LGALS3, LIG1, LMAN2, LMNA, LMO7, LONP1, LPCAT1, LRPPRC, LRRC59, LRRFIP1, LSM12, LYPLA1, LYZ, MACF1, MAD2L1, MAP1B, MAP2, MAP4, MAPK1, MAPRE1, MARS1, MAT2A, MATK, MATR3, MCAM, MCM2, MCM3, MCM4, MCM5, MCM6, MCM7, MDH1, MDH2, MDN1, MEMO1, MGST1, MGST2, MGST3, MIA3, MMP24OS, MMP3, MMS19, MOV10, MRI1, MRPL13, MRPL27, MRPL39, MRPS23, MRPS34, MRTO4, MSH2, MSH6, MSN, MTAP, MTCH2, MTHFD1, MTHFD1L, MTOR, MTR, MTREX, MVP, MYBBP1A, MYDGF, MYH9, MYL6, MYO1B, MYO1C, MYOF, NACA, NAP1L1, NAP1L4, NAPA, NARS1, NASP, NCAPD2, NCAPG, NCBP1, NCKAP1, NCLN, NDUFA10, NDUFA5, NDUFS1, NDUFS8, NHERF1, NIBAN2, NIPSNAP1, NIT2, NME1-NME2, NNT, NOC2L, NONO, NPEPPS, NPM1, NQO1, NSDHL, NSUN2, NUBP2, NUCLEOLIN, NUDC, NUDT5, NUMA1, NUP107, NUP133, NUP155, NUP160, NUP188, NUP205, NUP210, NUP93, NXF1, OAT, OCIAD2, OGDH, OLA1, OR10Q1, OSTF1, OTUB1, OTULIN, OXCT1, OXSR1, P3H1, P4HA1, P4HB, PA2G4, PABPC1, PABPC4, PAFAH1B1, PAICS, PALLD, PAPSS1, PARK7, PARP1, PARVA, PBDC1, PC, PCBP1, PCMT1, PCNA, PDCD10, PDCD6IP, PDHA1, PDHB, PDIA3, PDIA4, PDIA6, PDLIM3, PDLIM5, PDLIM7, PDS5A, PDXK, PEBP1, PFAS, PFDN2, PFKL, PFKM, PFKP, PFN1, PFN2, PGD, PGK1, PGM1, PGRMC2, PHB1, PHB2, PHGDH, PICALM, PIGK, PIGS, PIP, PIR, PKM, PLA2G4A, PLAA, PLEC, PLOD1, PLOD3, PLP2, PLPBP, PLS3, PMPCA, PMPCB, PMVK, PNP, PODXL, POLR1A, POLR2B, POLR2H, POR, PPA1, PPA2, PPIB, PPME1, PPP1CA, PPP2R1A, PPP4C, PPP6R3, PRDX1, PRDX2, PRDX3, PRDX4, PRDX5, PRDX6, PREP, PRIM2, PRKACA, PRKAR1A, PRKCSH, PRMT1, PRORP, PRPF31, PRPF40A, PRPF6, PRPF8, PRR4, PRRC1, PSAT1, PSIP1, PSMA1, PSMA2, PSMA3, PSMA4, PSMA5, PSMA6, PSMB1, PSMB2, PSMB4, PSMB5, PSMB6, PSMB7, PSMC1, PSMC2, PSMC3, PSMC4, PSMC5, PSMC6, PSMD1, PSMD11, PSMD12, PSMD13, PSMD14, PSMD2, PSMD3, PSMD5, PSMD6, PSMD7, PSMD8, PSME1, PSME2, PSME3, PTBP1, PTBP2, PTGES2, PTGES3, PTGR1, PTPMT1, PTRH2, PXDN, PXMP2, PYCR2, PYGB, PYGL, PYGM, QARS1, RAB10, RAB14, RAB15, RAB21, RAB31, RAB32, RAB7A, RACK1, RAD1, RAD50, RAN, RANBP1, RANBP6, RARS1, RARS2, RASAL1, RBBP5, RBM25, RBM3, RBM39, RCC1, RCC2, RDH11, RDX, RFC1, RFC2, RFC5, RHEB, RIC8A, RICTOR, RNF6, RNH1, RO60, RPA1, RPL11, RPL13, RPL18, RPL18A, RPL19, RPL22, RPL23, RPL23A, RPL27, RPL27A, RPL28, RPL3, RPL30, RPL31, RPL34, RPL35, RPL35A, RPL36, RPL37A, RPL38, RPL4, RPL5, RPL6, RPL8, RPLP0, RPLP1, RPN1, RPN2, RPS11, RPS12, RPS13, RPS14, RPS15A, RPS16, RPS19, RPS20, RPS21, RPS23, RPS24, RPS25, RPS29, RPS3, RPS5, RPS6, RPS8, RPS9, RRBP1, RRM1, RSU1, RTN3, RTN4, RTRAF, RUVBL1, RUVBL2, S100A4, S100A6, SAE1, SAMD9, SAR1A, SARNP, SARS1, SBDS, SCP2, SDHA, SEC11A, SEC23A, SEC24A, SEC24B, SEC31A, SEPTIN2, SEPTIN7, SERBP1, SERPINB5, SERPINB6, SERPINH1, SET, SF3A1, SF3A3, SF3B1, SF3B2, SF3B3, SF3B6, SFN, SFPQ, SFXN1, SHMT2, SIGMAR1, SLC16A3, SLC1A5, SLC25A1, SLC25A11, SLC25A3, SLC25A5, SLC25A6, SLC2A1, SLC3A2, SLC7A5, SLIRP, SMARCA4, SMARCA5, SMC2, SMC3, SMC4, SMCHD1, SMS, SND1, SNRNP200, SNRPA1, SNRPD2, SNRPD3, SNRPE, SNRPF, SNRPG, SNX6, SOD1, SORD, SPCS2, SPR, SPTAN1, SPTBN1, SRM, SRP14, SRP72, SRPK1, SRPRA, SRRT, SRSF1, SRSF3, SRSF7, SSB, SSBP1, SSR1, SSR3, SSR4, SSRP1, STAG1, STAG2, STAT1, STAT3, STIP1, STMN1, STOM, STOML2, STRAP, SUB1, SUN2, SUPT16H, SURF4, SYAP1, SYNCRIP, SYNE1, SYNE2, TAF7, TAGLN, TAGLN2, TALDO1, TARDBP, TARS1, TBC1D15, TBC1D9B, TBCB, TBR1, TCERG1, TCP1, TECR, TES, TFRC, THOC1, THOC2, THOP1, TIGAR, TIMM50, TKT, TLN1, TMCO1, TMED10, TMED2, TMEM109, TMEM33, TMPO, TMX1, TMX2, TNPO1, TNPO3, TOMM22, TOR1AIP1, TPI1, TPM1, TPM3, TPM4, TPP2, TPR, TPT1, TRAP1, TRIM21, TRIM28, TRIO, TRIP12, TRIP13, TRMT112, TRRAP, TSFM, TSNAX, TSPO, TSR1, TTLL12, TTLL3, TUBA4A, TUBB4B, TUFM, TWF1, TXN, TXNDC17, TXNL1, TXNRD1, TYMS, U2AF1, U2AF2, UBA1, UBA2, UBAP2L, UBE2A, UBE2K, UBE2L3, UBE2M, UBR4, UCK2, UGDH, UGP2, UNC13B, UNC45A, UPF1, UQCRC1, UQCRC2, USP14, USP5, USP7, VASP, VAV2, VCL, VCP, VDAC1, VDAC3, VDR, VIM, VPS13C, VPS26A, VPS35, WARS1, WASHC4, WDR1, WDR77, XPNPEP3, XPO1, XPO5, XPO7, XPOT, XRCC5, XRCC6, XRN2, YARS1, YARS2, YBX1, YTHDC2, YWHAB, YWHAE, YWHAG, YWHAH, YWHAQ, YWHAZ, ZC3H15, ZC3HAV1, ZG16B, ZMPSTE24, ZYX
Column: pone.0052640.s003.xls-proteinGroups-ENSEMBL
Caption: Proteins found by SILAC in combination with mass spectrometry 2nd experiment (XLS). (XLS)  Click here for additional data file

Paper: PMC3528654
